Gene lists read by software from the paper's tables and supplementary files (Rummagene). Names were converted to human gene symbols, whatever the organism studied; row order is not kept.

Genes (12): ABCB11, ABCC3, ABCC4, ABCG5, CYP27A1, CYP7A1, CYP7B1, CYP8B1, NPC1L1, NR1H4, SCARB1, SLC10A1
Column: etm-25-02-11783.nxml--Gene_name
Caption: Taq (Takara) according to the manufacturer's protocols Sequences for the primers used are in **Table I**  Sequences of primers in the present studyFXRCYP7A1CYP7B1CYP8B1CYP27A1BSEPNTCPOATP1OSTαOSTβMRP2MRP3MRP4NPC1L1ABCG5SR-BIMegalinCubilinβ-actin

Paper: PMC9849855
